Paper: PMC13685430
Gene lists read by software from the paper's tables and supplementary files (Rummagene). Names were converted to human gene symbols, whatever the organism studied; row order is not kept.

Column: Table2.xlsx-Sheet1-symbol
Genes (26): ANGPT1 CCDC179 PCDH7 BORCS6 TRAF1 FAS SLC6A6 IYD KLHL30 PALS2 ETS2 KCNJ3 VWA5B1 TRABD2B CENPC DSG1 ABCA5 DIPK2A CHRNB3 DRC8 GTSF1L SHB LNPK NRXN1 KCNK1 NXPE2
